Gene lists read by software from the paper's tables and supplementary files (Rummagene). Names were converted to human gene symbols, whatever the organism studied; row order is not kept.

Genes (8): ATP5PF, F10, F2, F3, F5, F7, F8, F9
Column: 41598_2025_Article_32080.nxml-Table_1-No; 41598_2025_Article_32080.nxml-Table_11-Function

Genes (5): ATP5PF, F2, F3, F5, F7
Column: 41598_2025_Article_32080.nxml-Table_4-Function; 41598_2025_Article_32080.nxml-Table_5-Function; 41598_2025_Article_32080.nxml-Table_8-Function; 41598_2025_Article_32080.nxml-Table_9-Function

Paper: PMC12816645
